Paper: PMC4223935
Source: Rummagene, which extracts columns of genes from supplementary tables. Genes are given as human symbols even where the study used another organism, and not in the table's order.

Column: ana0074-0848.pdf-8-ABLE_4_mRNA_Expression_Levels_of_Iron-Related_Genes_in_Multiple_Sclerosis_Compared_to_Control_White_Matter; ana0074-0848.nxml--Gene_Symbol
Caption: The expression of iron-related genes was analyzed using microdissected brain tissue of **4**  mRNA Expression Levels of Iron-Related Genes in Multiple Sclerosis Compared to Control White MatterDMT1, NRAMP2NRAMP1ZIP14TRPML1DCYTBFerroportinMitoferrin-2
Genes (15): SLC25A28, TF, APP, CYBRD1, STEAP3, SLC11A1, TFRC, HEPH, HAMP, FTL, MCOLN1, SLC11A2, SCARA5, FTMT, MON1A
